Paper: PMC9153226
Source: Rummagene, which extracts columns of genes from supplementary tables. Genes are given as human symbols even where the study used another organism, and not in the table's order.

Column: 12602_2022_Article_9950.nxml--Sequence_from_5_to_3
Caption: and the FastStart Essential DNA Green Master. The primer sequences are listed in Table **1**  Primer sequences of genes used in this studyAntisenseIL-6TNF-αGAPDHIL-4IL-5IL-13
Genes (5): GAPDH, IL13, IL4, IL5, IL6
